Source: Rummagene, which extracts columns of genes from supplementary tables. Genes are given as human symbols even where the study used another organism, and not in the table's order.

Genes (22): SCD5, IL1RAP, H4C3, ANGPTL1, IGF1, EPAS1, PTGIS, LAMA2, NRP1, OAS2, IFIT3, ELMO1, UGT1A6, LRP1, CAV2, DKC1, HEY2, LIFR, GK2, ENTPD7, EREG, PRMT5
Column: Table_4.XLSX-DL-FP_DL-FS-Unnamed_3
Caption: categories of canonical pathway and their associated genes across different comparisons are listed in **Supplementary Table 4**  Categories of canonical pathway and their DEGs associated genes between DL and AS Breed, between FP and FS tissue, between FP and FS tissue of DL breed and between FP and FS tissue of AS breed  Click here for additional data file

Genes (146): TNXB, PDGFC, LBR, GREM1, KLHL24, LRRC4, TPRG1, DCAF7, TBX3, GANC, KIT, IGF2, NRP1, CCL11, PLIN2, B3GNT2, DUSP5, LDB2, KCTD12, AKR1A1, DIP2A, DRG2, GRIN3A, LAMA2, PECAM1, C1S, ECHDC3, JAM3, RGS7, AHR, AMOTL1, CST3, ENTPD7, BEND7, OLFML2A, PLA2G7, STK39, DOCK4, FAM20A, SPON1, WDR17, EPAS1, OSBPL3, MAP3K5, PDPN, FZD4, SYDE2, SLIT3, RBMX, NTPCR, HUS1, SH3KBP1, RGS22, PSMB8, SLC2A12, RGCC, C7, PLK4, NRP2, POP4, CPM, HPSE, TMEM225B, PTX3, KCNJ2, MTHFD2, AGTR1, MCM5, GXYLT2, HMCN1, GRID1, FAM20B, PDE1C, AKR1C8, COL4A1, LGALS8, ZNF662, PCCB, ABCG2, MAML2, ABCB1, DKC1, ANKRD10, SOCS5, TIAM2, RBM17, PTN, TMEM170B, NT5DC2, LGMN, UBE2G1, PLA2G12A, IGFBP2, SGCD, CHST15, SYBU, ADAMTSL3, ADIPOQ, TIMMDC1, PRKAR2B, SGCA, IFIT3, NANOG, LAMA3, TNC, PRMT5, CEMIP, H2BC3, PDE7B, TXNDC12, FAM168B, UBE2D4, GPAT3, SLC5A7, ZNF84, RTN4RL1, OAS2, PIK3R1, ADAMTS5, NUDT7, TMEM65, ADORA2B, IGFBP4, PLPP3, MORN4, SYNE1, HSPA4L, PCP4L1, KCNK1, P2RX4, OLFML2B, GSN, H2BC18, MAF, FBXO32, NRM, SNRPB, TMEM200A, TENT5C, PIK3CA, SGO1, NEDD1, CIP2A, METTL1, DCP1A, COLEC12
Column: Table_2.XLSX-AS_-_DL-Table_S2_The_number_of_significant_DEGs_identified_through_a_comparison_between_DL_and_AS_breed
Caption: identified through a comparison between different breeds, tissues, and their interactions is shown in **Supplementary Table 2**  The number of significant DEGs identified through a comparison between DL and AS breed, between FP and FS tissue, between FP and FS tissue of DL breed and between FP and FS  Click here for additional data file

Genes (120): MAML2, IGFBP4, ANGPTL1, UGT1A6, TENT5C, IFI27, TMEM192, PAIP2B, TPRG1, MPPED2, PARD3B, ELMO1, IGF2, DKC1, RARB, CREB5, LINGO1, GK2, TNC, S100A4, ZNF662, P2RX4, FLRT2, CCL19, MAL, IGFBP7, SLC3A1, GANC, MFAP2, DOCK4, PLA2G7, PCP4L1, TNXB, ARL4C, RUNX1, ADGRD1, GPM6B, MYO1D, CD86, ZFPM2, SMOC1, TMEM65, PIR, PCDH17, AHCYL2, C7, ARL4D, KCTD12, LIMCH1, PTGIS, RHOU, ATRNL1, MGST1, JAM3, LRP1, TRPA1, PTPRK, ABCC9, KCNJ8, NRP1, H4C3, PRCD, ENTPD7, NCAPG2, SYDE2, AHR, EYA1, CEP55, OTUB2, DMD, EFEMP1, OAS2, COL11A1, LIFR, MEOX2, TIMP3, ROPN1L, VDR, LOXL3, SCD5, CTSL, ASPA, EREG, RNF125, PTGFR, ANKRD44, SLC4A4, PIEZO2, HEY2, EPAS1, SFRP1, FAM180A, COL12A1, AKR1C8, LOXL2, TMEM170B, KAZN, TOX, CD34, EBF3, MFAP5, AUNIP, SCARA5, B3GNT2, FHL1, FGFR2, IFIT3, HMCN1, IGF1, NRP2, AGTR1, OR11G2, MID1, CPM, H2AC6, UBAP2, PARPBP, PRDM8, SGCA, NOVA1
Column: Table_2.XLSX-FP_-_FS-Table_S2_The_number_of_significant_DEGs_identified_through_a_comparison_between_FP_and_FS_tissue

Genes (71): ARL4D, TPRG1, IL1RAP, SLC3A1, ENTPD7, ASPA, ADAMTS5, TENT5C, LIFR, NRP1, ELMO1, H2BC3, GK2, UBAP2, MAL, IGF1, KAZN, PRDM8, IGF2, ATRNL1, KCTD12, GANC, CIAPIN1, LGALS13, NRP2, LAMA2, LRP1, SCARA5, MFAP5, OAS2, LOXL2, PIEZO2, SFRP4, DOCK4, EPAS1, EBF3, TMEM170B, OTUB2, TNC, COL4A1, PTGIS, PIR, UGT1A6, PTGFR, GZF1, ADGRD1, SLC5A7, PCDH17, SMOC1, ZNF662, ESM1, AKR1C8, TOX, DKC1, HEY2, H2AC1, PCP4L1, CAV2, ANKRD10, EREG, EFEMP1, MEOX2, IFIT3, PRMT5, ANGPTL1, SCD5, FHL1, ZFPM2, MYO1D, SFRP1, TRPA1
Column: Table_2.XLSX-DL_FP_-_DL_FS-Table_S2_The_number_of_significant_DEGs_identified_through_a_comparison_between_FP_and_FS_tissue_of_DL_breed

Genes (73): IGF1, ZNF662, OLFML2B, LAMA2, TRMT2B, P2RX4, EYA1, ANKRD44, LOXL3, MEOX2, RNF125, HEY2, LINGO1, IL17RD, MGST1, IGF2, TNC, FGF10, PTGFR, PARD3B, PLA2G7, HMCN1, TNXB, MAML2, NRP2, JAM3, ZNF84, PDE7B, ADGRD1, IFI27, AKR1C8, ZFPM2, CPM, PRDM8, NOVA1, CREB5, MAL, H2AC13, GANC, LIFR, NRP1, SGCA, DOCK4, MAFB, ALDH2, ABCC9, PTN, KCNK1, S100A4, ARL4C, TMEM192, COL11A1, FZD6, PRCD, MYO1D, DMD, KCNJ8, SOCS5, COL12A1, FAM219B, SYDE2, C7, CD34, TENT5C, IGFBP4, CD86, ARL4D, OTUB2, CTSL, SFRP1, FGFR2, PCP4L1, EFEMP1
Column: Table_2.XLSX-AS_FP_-_AS_FS-Table_S2_The_number_of_significant_DEGs_identified_through_a_comparison_between_FP_and_FS_tissue_of_AS_breed

Paper: PMC7755640
